Source: Rummagene, which extracts columns of genes from supplementary tables. Genes are given as human symbols even where the study used another organism, and not in the table's order.

Genes (6): POLR3B, POLR3A, POLR1D, POLR3F, POLR1C, POLR3C
Column: 41467_2020_20262_MOESM4_ESM.xlsx-Sheet1-Unnamed_1
Caption: mapped known Pol III mutations on our high-resolution structure (Fig. 6 and Supplementary Data **1**)  Supplementary Data 1

Paper: PMC7747717
